Paper: PMC11787594
Source: Rummagene, which extracts columns of genes from supplementary tables. Genes are given as human symbols even where the study used another organism, and not in the table's order.

Column: mmc7.xlsx-Table_S7A-Unnamed_4; mmc7.xlsx-Table_S7B-Unnamed_4
Genes (418): ACE2, ACKR1, ACKR2, ACKR3, ACVR2A, ADCYAP1, ADGRG5, ADGRL1, ADGRV1, ADIPOQ, ADORA1, ADORA2A, ADORA2B, ADORA3, ADRB2, AGRP, AGT, ALOX5, ANGPT2, ANXA1, APELA, APLNR, APP, ARTN, ASGR2, AVP, AXL, BDNF, BMP2, BMP7, BMP8B, BTC, BTLA, C3, C5, C5AR1, CADM1, CADM3, CALCA, CALCB, CALCR, CCK, CCL11, CCL19, CCL2, CCL21, CCL22, CCL24, CCL25, CCL3, CCL4, CCL5, CCL7, CCR1, CCR10, CCR2, CCR3, CCR5, CCR6, CCR7, CCRL2, CD160, CD200, CD226, CD27, CD28, CD40, CD44, CD46, CD47, CD48, CD52, CD55, CD6, CD70, CD72, CD74, CD80, CD96, CDH1, CEACAM1, CGA, CHRNA7, CMKLR1, CNR2, COL10A1, COL11A1, COL11A2, COL12A1, COL13A1, COL14A1, COL15A1, COL16A1, COL17A1, COL18A1, COL19A1, COL1A1, COL1A2, COL20A1, COL22A1, COL24A1, COL26A1, COL27A1, COL28A1, COL2A1, COL3A1, COL4A1, COL4A2, COL4A3, COL4A4, COL4A5, COL4A6, COL5A1, COL5A2, COL5A3, COL6A1, COL6A2, COL6A3, COL6A5, COL6A6, COL7A1, COL8A1, COL8A2, COL9A1, COL9A2, COL9A3, COPA, CORT, CRH, CRHR2, CRLF2, CRTAM, CSF1, CSF1R, CSF3, CSPG4, CTLA4, CX3CR1, CXADR, CXCL10, CXCL11, CXCL12, CXCL13, CXCL17, CXCL2, CXCL3, CXCR2, CXCR3, CXCR6, DLK1, DLL1, DLL3, DLL4, DPP4, DSC2, DSG2, EDA, EDN2, EFNA1, EFNA2, EFNA3, EFNA4, EFNA5, EFNB2, EGF, EGFR, EPHA1, EPHA2, EPHA3, EPHA4, EPHA8, EPHB1, EPHB2, EPHB3, EPHB4, EPHB6, EPOR, ERBB3, ERBB4, EREG, ESAM, F10, F11R, F2, FAS, FBN1, FCER2, FCGR2A, FFAR2, FGF1, FGF10, FGF17, FGF18, FGF19, FGF2, FGF5, FGF7, FGFR1, FGFR2, FGFR3, FGFR4, FLT1, FLT3, FLT4, FN1, FPR2, FZD6, FZD7, FZD9, GAL, GALR3, GAST, GCG, GDF11, GDF9, GDNF, GH1, GHRH, GHRHR, GHSR, GLP2R, GLRA2, GNRH1, GP1BA, GPHA2, GPR19, GPR25, GPR37, GPR37L1, GPR75, GRIN2A, GRIN2B, GRIN2D, GRN, GRP, GUCY2C, HCRT, HGF, HLA-E, ICAM1, ICAM2, ICAM4, ICOSLG, IFNB1, IFNG, IGF1, IGF2, IL15, IL16, IL1B, IL6, INHA, INHBE, INS, JAG1, JAM2, JAM3, KDR, KIT, KLRG2, L1CAM, LAIR1, LAMA3, LAMC1, LAMP1, LEFTY1, LEFTY2, LGALS9, LGR4, LGR5, LHB, LRP1, LRP5, LRP6, LTA, LTBR, MADCAM1, MDK, MERTK, MET, MIF, MMP2, MST1, MSTN, NAMPT, NCAM1, NECTIN1, NECTIN2, NGF, NGFR, NMS, NMU, NOTCH1, NOTCH2, NOTCH3, NOTCH4, NPBWR1, NPFFR1, NPPA, NPPB, NPR1, NPR2, NPR3, NRG1, NRG2, NRG3, NRP1, NRP2, NRTN, NTF3, NTF4, NTRK1, OMD, OXT, PDCD1, PDGFA, PDGFB, PDGFRA, PDGFRB, PECAM1, PF4, PLAUR, PLD2, PLXNB1, PLXNB2, PLXNC1, PODXL, POMC, PPBP, PPY, PRL, PRLHR, PROK1, PROKR1, PROKR2, PROS1, PSPN, PTGER3, PTGIR, PTHLH, PTN, PTPRC, PYY, RLN1, RLN3, RSPO1, RSPO2, RSPO3, RSPO4, RXFP2, RXFP3, SAA1, SCGB3A1, SCT, SELE, SELL, SELP, SEMA3E, SEMA4A, SEMA5A, SEMA7A, SIRPA, SPN, SPP1, SSTR1, TBXA2R, TEK, TFRC, TG, TGFB1, TGFB2, TGFB3, THBS1, THPO, THY1, TIGIT, TIMP1, TNC, TNF, TNFRSF10B, TNFRSF11B, TNFRSF13B, TNFRSF13C, TNFRSF17, TNFRSF1A, TNFRSF1B, TNFRSF8, TNFSF10, TNFSF11, TNFSF12, TNFSF13, TNFSF14, TNFSF15, TNFSF18, TNFSF4, TNFSF9, TRH, TSHB, TSLP, TTR, TYRO3, UCN, VCAM1, VEGFA, VEGFD, VGF, VIP, VTN, VWF, WNT1, WNT2, WNT2B, WNT3, WNT4, WNT5A, WNT7B, XCL1, XCR1

Column: mmc7.xlsx-Table_S7A-Unnamed_5; mmc7.xlsx-Table_S7B-Unnamed_5
Genes (419): ACKR1, ACKR3, ACKR4, ACVR2B, ADCYAP1R1, ADGRE5, ADGRG5, ADGRV1, ADIPOQ, ADM, ADM2, ADRB2, AGER, AGTR2, AIMP1, ALB, ALCAM, ALK, ALOX5AP, AMH, ANGPT1, ANGPT4, ANTXR1, APLN, APLNR, APP, AREG, ARF1, ASGR1, AVPR1A, AVPR1B, AXL, BDNF, BMP15, BMP2, BMP3, BMP4, BMP5, BMP6, BMP7, BMP8A, BMPR1A, BTC, C3AR1, C5AR1, C5AR2, CADM1, CADM3, CADM4, CALCR, CAMP, CCKAR, CCKBR, CCL11, CCL17, CCL19, CCL2, CCL20, CCL27, CCL28, CCL3, CCL4, CCL5, CCL7, CCR1, CCR10, CCR2, CCR3, CCR5, CCR7, CCR9, CD177, CD200R1, CD209, CD22, CD24, CD244, CD274, CD34, CD36, CD38, CD44, CD47, CD70, CD80, CD83, CD86, CELSR2, CELSR3, CKLF, CLCF1, CNR2, CNTF, COLEC12, COPA, CR2, CRHR2, CRIPTO, CSF1, CSF3, CSF3R, CX3CL1, CXCL12, CXCL16, CXCL6, CXCL9, CXCR2, CXCR3, CXCR4, CXCR5, DAG1, DDR1, DLK1, DLL3, DLL4, DPP4, DSC3, DSG2, EDA2R, EDAR, EDNRA, EFNA3, EFNA4, EFNA5, EFNB1, EFNB2, EFNB3, EGF, EGFR, ENHO, ENTPD1, EPB41L1, EPHA1, EPHA2, EPHA3, EPHA4, EPHA5, EPHA6, EPHA7, EPHA8, EPHB1, EPHB2, EPHB3, EPHB4, ERBB3, ERBB4, ERFE, ESAM, F11R, F2, FAM3B, FAM3C, FAS, FASLG, FGF23, FGF5, FGF7, FGF8, FGF9, FGFR1, FGFR2, FGFR3, FGFR4, FGFRL1, FLT1, FLT3LG, FLT4, FPR1, FPR2, FZD1, FZD10, FZD2, FZD3, FZD4, FZD5, FZD8, GAL, GALR1, GAS6, GCG, GCGR, GDF10, GDF11, GDF3, GDF5, GDF6, GDNF, GHR, GHRHR, GHRL, GHSR, GLG1, GNRHR, GPHA2, GPI, GPR151, GPR152, GPR35, GPRC5B, GRIN2B, GRIN2C, GRN, GRPR, GUCA2A, GUCA2B, HAVCR2, HBEGF, HCRTR1, HGF, HLA-E, HRH1, ICOS, IDE, IGF1R, IGF2R, IL10, IL11, IL15, IL15RA, IL16, IL17C, IL17F, IL18, IL19, IL1A, IL1B, IL1RN, IL2, IL22, IL25, IL33, IL34, IL5, IL6, IL7, INHBA, INHBB, INHBE, INSL5, INSR, ITGAL, JAG1, JAG2, JAM3, KDR, KITLG, KL, KLRC1, KLRC2, KLRG1, KLRK1, L1CAM, LCK, LEAP2, LGR4, LGR6, LHCGR, LIF, LILRB4, LRP1, LSR, LTB, LTBR, MARCO, MC1R, MC3R, MC4R, MC5R, MET, MICB, MIF, MPL, MRC1, MRC2, MS4A4A, MST1R, MSTN, NAMPT, NCAM1, NECTIN1, NECTIN2, NECTIN3, NECTIN4, NETO2, NGFR, NMUR1, NODAL, NOTCH1, NOTCH2, NOTCH3, NOTCH4, NPB, NPPB, NPPC, NPR1, NPR2, NPR3, NPVF, NPW, NPY1R, NPY2R, NPY5R, NRG1, NRG4, NTF3, NTF4, NTRK1, NTRK2, NTRK3, OSM, OXTR, P2RY6, PDCD1LG2, PDGFC, PDGFD, PDGFRA, PDGFRB, PGF, PLAUR, PLXNB3, PLXND1, PRLH, PRLHR, PRLR, PROK2, PROKR1, PROKR2, PSAP, PTGER4, PTH1R, PTN, PTPRK, PTPRR, PTPRS, PTPRZ1, RARRES2, RETN, RIPK1, RLN3, ROR1, ROR2, RPS19, RSPO1, RSPO2, RSPO3, RSPO4, RXFP1, RXFP2, RXFP3, RYK, SCGB3A1, SCTR, SELE, SELL, SELPLG, SEMA3A, SEMA3C, SEMA3F, SEMA4C, SEMA4D, SEMA4G, SEMA6D, SEMA7A, SIGLEC1, SIGLEC10, SIRPA, SLAMF1, SLC1A5, SLC7A1, SLURP1, SMO, SORL1, SORT1, SPN, SST, SSTR1, TEK, TGFA, TGFB1, TGFBR3, TNF, TNFRSF11A, TNFRSF12A, TNFRSF14, TNFRSF17, TNFRSF18, TNFRSF1A, TNFRSF1B, TNFRSF25, TNFRSF4, TNFRSF9, TNFSF10, TNFSF11, TNFSF13, TNFSF13B, TNFSF8, TNFSF9, TRHR, TSHR, TYRO3, UCN2, UCN3, ULBP1, VEGFA, VEGFB, VEGFC, VIPR1, VIPR2, VSIR, VWF, WNT1, WNT11, WNT2, WNT3, WNT4, WNT5A, WNT5B, XCL1, XPR1

Column: mmc8.xlsx-Table_S8B-Table_S8_DEG_analysis_in_human_fetal_and_postnatal_pituitary_stem_cells
Genes (640): ABCC4, ABTB3, ACSL4, ACSS3, ACTB, ADAM28, ADAMTS17, ADAMTS18, ADCY9, ADGRA3, AGAP1, AGR3, AKT3, ALDH1A1, AMD1, AMMECR1, ANK3, ANKRD11, ANKRD17, ANKRD30BL, ANKRD36, ANKRD36C, ANKS1B, ANOS1, ANTXR1, ANXA1, APBB2, AR, ARHGAP10, ARHGAP25, ARHGAP32, ARHGAP44, ARHGEF10, ARHGEF3, ARID5B, ARL6IP5, ARPC3, ASAH1, ASTN2, ASXL3, ATAD2B, ATP1A1, ATP1B1, ATP5F1D, ATP5F1E, ATP5IF1, ATP5MC3, ATP5ME, ATP5MF, ATP5MG, ATP5MJ, ATP5MK, ATP6V0E1, ATP6V1G1, B2M, BACH2, BBS9, BCAS3, BCKDHB, BCL2, BCL2L14, BEX1, BEX2, BEX3, BHLHE41, BLOC1S1, BMAL1, BNC2, BPTF, BRAF, BTBD7, BTF3, BTG3, C18orf32, C19orf53, C6orf141, CA10, CACNA1A, CACNA2D3, CALN1, CAMK1D, CAMKMT, CANX, CASK, CCDC148, CCDC171, CCDC30, CCDC32, CCDC7, CCND3, CCSER1, CD2AP, CD63, CD81, CDC14B, CDC42EP3, CDK14, CDK6, CELF2, CFAP47, CFAP70, CGA, CHCHD2, CHGA, CHL1, CHRDL1, CHST11, CLIC5, CLU, CMYA5, CNKSR3, CNTN1, CNTN3, CNTN4, CNTNAP2, COBLL1, COL11A1, COL22A1, COL4A3, COL4A4, COPS9, COX17, COX4I1, COX5B, COX6A1, COX6C, COX7A2, COX7B, COX7C, COX8A, COXFA4, CPE, CPQ, CREBBP, CRYBG3, CST3, CSTB, CTBP2, CTNNA2, CTNND2, CUTA, DAAM1, DCAF6, DCBLD2, DCLK1, DDX24, DDX5, DGKI, DHRS7, DIXDC1, DLC1, DLG2, DLK1, DNAJA1, DOCK1, DOK6, DPP10, DYNC1I1, DYNC2H1, DYNLL1, DYRK1A, EBF1, ECHDC2, ECRG4, EEF1A1, EHBP1, EID1, EIF1, EIF4A2, EIF4G3, ELOB, ENO1, ENOX1, ESRRG, ETV4, ETV5, ETV6, EXT1, EYA3, EYA4, F3, FAF1, FARS2, FAU, FBN2, FBXL20, FBXL7, FBXO2, FBXO42, FER, FGD6, FHIP1A, FLNB, FMNL2, FOXN3, FOXP1, FREM1, FRZB, FSHB, FSTL1, FTH1, FTL, FXYD6, GABARAPL2, GABRG3, GALNT10, GALNT17, GALR1, GAPDH, GFRA1, GNAS, GPATCH8, GPM6A, GPX3, GPX4, GRAMD1C, GRHL2, GSN, GSTP1, GULP1, H3-3A, H3-3B, HEATR5A, HES4, HEY2, HINT1, HIP1, HIVEP3, HLA-A, HNRNPK, HSP90AB1, HSPE1, HTATSF1, ID4, IGF1R, IGF2BP2, IGFBP3, IGFBP5, IGFBP7, IKZF2, IL17RD, IL1RAPL1, IMMP2L, INVS, IQCJ-SCHIP1, ITGA1, ITGA2, ITM2B, ITPR2, ITSN2, JAKMIP2, JUN, KCNB2, KCNH5, KCNH8, KCNIP4, KCNMA1, KCTD1, KDM6A, KIAA1217, KIAA1328, KIAA1671, KIF13A, KLF12, KMT2C, KMT2E, KRT18, KRTCAP2, KSR2, LAMA1, LAPTM4A, LDHB, LDLRAD3, LDLRAD4, LGR6, LHB, LIFR, LIMCH1, LRCH1, LRRC4C, LYPD1, MACROD2, MAML3, MAP1B, MAP2K5, MAP3K3, MAP4K3, MARK3, MAST4, MCTP1, MECOM, MED13L, MEGF10, METRN, METTL24, METTL25, MFSD2A, MIA, MICAL3, MID1, MIF, MIPOL1, MLF1, MOB1B, MOB3B, MRPL57, MRTFA, MRTFB, MSRB3, MT-CO1, MT-CO2, MT-CYB, MT-ND1, MT-ND2, MT-ND3, MT-ND4L, MT-ND5, MT1X, MT2A, MTCH1, MTUS2, MYEF2, NACA, NALCN, NAP1L1, NBEA, NBEAL1, NCOA2, NDUFA1, NDUFA13, NDUFA3, NDUFB1, NDUFB4, NDUFC1, NDUFC2, NDUFS5, NEDD4, NEDD4L, NEGR1, NICOL1, NIN, NLGN1, NME2, NNAT, NOL4, NPAS3, NPM1, NPNT, NR6A1, NRXN1, NRXN3, NT5DC3, NTN4, NUCLEOLIN, NXN, OFD1, ORMDL1, OSBPL6, OST4, OTOGL, OTOS, PACS1, PALLD, PARD3, PARD3B, PARVA, PAWR, PBX1, PCCA, PCDH11X, PDE4D, PDGFD, PDS5B, PEAK1, PEBP1, PEG10, PFDN5, PGCKA1, PGRMC1, PHF21A, PIAS1, PIP5K1B, PKP4, PLCG2, PLCH1, PLEKHA7, PLXDC2, PNISR, POGZ, POLR2F, POLR2L, POMC, PON3, PPFIA2, PPIB, PPP1R12B, PPP6R3, PRDX1, PREX2, PRKCE, PRKD1, PRKG1, PRNP, PRRG4, PSD3, PTBP2, PTCHD4, PTMA, PTN, PUM1, QTMAN, RAB31, RABGEF1, RAD51B, RALYL, RAPGEF2, RBFOX2, RBMS1, RBPMS, RDH10, REPS2, RERE, RFX2, RGS9, RHOU, RIMS2, RLF, RNASEK, RNF150, RNFT1, RORA, RPL10, RPL11, RPL12, RPL14, RPL15, RPL17, RPL18, RPL18A, RPL19, RPL21, RPL22, RPL23, RPL23A, RPL24, RPL26, RPL27, RPL27A, RPL28, RPL29, RPL30, RPL31, RPL32, RPL34, RPL35, RPL35A, RPL36, RPL36A, RPL36AL, RPL37, RPL37A, RPL38, RPL39, RPL41, RPL5, RPL6, RPL7A, RPL8, RPL9, RPLP1, RPLP2, RPS12, RPS13, RPS14, RPS15, RPS15A, RPS17, RPS18, RPS19, RPS20, RPS21, RPS23, RPS24, RPS25, RPS26, RPS27, RPS27A, RPS27L, RPS28, RPS29, RPS3, RPS3A, RPS4X, RPS6, RPS6KA2, RPS6KA5, RPS6KA6, RPS7, RPS8, RPS9, RTN1, RUFY3, S100A1, S100A10, S100A11, S100A6, SAMD4A, SAT1, SAXO6, SBDS, SBF2, SCAI, SCAPER, SCG2, SCMH1, SDC4, SEC61B, SEC62, SELENOK, SELENOM, SELENOS, SEMA6D, SERF2, SETBP1, SEZ6L, SGSM1, SHANK2, SHROOM3, SIK3, SIPA1L3, SKP1, SLC12A1, SLC25A3, SLC35F1, SLC39A12, SLC4A4, SLC6A14, SLIT2, SMAD3, SMYD3, SNAP91, SNCAIP, SNRPN, SON, SORBS1, SORCS1, SOX9, SPARC, SPARCL1, SPATA6, SPATA6L, SPCS1, SPIDR, SPIN1, SPINT2, SQSTM1, SRP14, SSBP2, SSBP3, SSH2, SSR4, ST6GALNAC3, ST6GALNAC5, STAG1, STARD13, STK24, STK38, STK38L, STPG2, SULF1, SUMO2, SUPT3H, SVIL, SYT1, SYTL4, TAF7, TBC1D5, TBL1XR1, TCEAL2, TCEAL3, TCEAL4, TCEAL9, TCP11L2, TEAD1, TGFBR3, THRB, THSD4, TMA7, TMBIM6, TMCO1, TMEM108, TMEM135, TMEM14B, TMEM232, TMEM245, TMEM65, TMSB10, TMSB4X, TMT1A, TMTC1, TNFRSF19, TNS3, TOM1L2, TOMM7, TPBG, TPD52L1, TPT1, TRA2A, TSHB, TSHZ2, TSPAN12, TSPOAP1, TSTD1, TUBB4B, TXNIP, UBA52, UBB, UBE4B, UBL5, UNC5C, UNC5D, UQCR10, UQCR11, UQCRB, USH1C, USP13, USP32, UST, UTRN, VIM, WAC, XBP1, XKR6, XYLT1, ZBTB7C, ZHX2, ZMAT3, ZNF208, ZNF518A, ZSWIM6
